Paper: PMC11586547
Gene lists read by software from the paper's tables and supplementary files (Rummagene). Names were converted to human gene symbols, whatever the organism studied; row order is not kept.

Column: JVIM-38-3031-s005.xlsx-Sheet1-Unnamed_3
Genes (317): PLEKHS1, ZFP30, IDO1, FBP2, RPS7, DOCK1, GAN, PNPLA8, ITPK1, ARHGEF40, HMGCR, KIAA0513, NOSIP, HOMER3, TIA1, FDPS, ACOT9, THOC1, NSDHL, CCKAR, PLAGL2, CRYZ, SGF29, KLC3, EEF2K, HNF4A, NFE2L1, DBN1, BCL2L1, SRSF7, TNS1, AGR2, LUZP1, DNAJC22, RYBP, VPS13C, HIF3A, AADAC, EPOP, LRRFIP1, BLTP1, DBP, P2RY1, RYR3, EFHB, MGA, KRT14, VDR, RPUSD2, SLC30A1, UFC1, FAHD1, B9D1, CAP2, GSR, MSMO1, SLC7A1, PMP22, SSR2, VWA2, SPATA1, PLEC, PIR, AQP5, BICC1, CTSE, KLF15, CCL8, EHBP1, RSRC2, P2RX2, RPS21, GARIN4, MICAL2, IER5L, SRSF3, XPNPEP3, GCNT4, KIRREL1, NSD1, SHH, ANKRD11, ADGRG2, KMT2C, MNDA, ESYT2, TXNDC5, SH3TC2, AP3B2, SMTN, SYT8, VPS28, LEAP2, NQO1, RPL10A, CTNNAL1, DPP10, DZIP1L, DIPK1B, HSBP1, TECPR1, SLCO4C1, NAV3, MVD, HK1, SAMD8, RHOV, EP400, SEC61B, TSLIG3C, ZBTB7B, IGFBP2, HSPB2, GNE, SERPING1, FOXO3, ARHGAP31, GPRIN3, HERC2, SERPINH1, SLC16A3, PCDHB6, FILIP1L, SH3TC1, GAL3ST1, SERPINE3, SHISA9, SLC2A5, SLC26A1, RASAL1, SAXO1, MT1E, SGMS1, FBXO34, INPP5J, RRS1, DSG1, BNIP1, RPS15, KRT20, VASH2, DCDC2, CHST4, TMEM132B, NYNRIN, ARHGDIG, LRP8, EDN1, TRIB3, AQP1, AASS, GCLC, ZNF713, TSPAN9, ZBED4, ACSL1, LSS, PI3, P3H2, RPS26, BICD1, RAB15, SLC37A2, ABCB1, DUSP6, CAMSAP2, ADAP1, LPIN1, PLK2, SASH1, CREB5, PEAK1, KRT18, ZBTB2, LDHB, RERG, ZBTB16, SC5D, ZHX3, NSG2, LRRC42, PDP2, SFTA2, ADM, WBP1, ATF3, KMT2D, SLC7A5, ERF, PROSER2, LY6E, ABCC5, HES4, NMNAT2, RADX, CLEC3A, UBR4, TFPT, F2RL1, SSR4, SPDEF, SCGB1A1, VEGFA, ATP6V0A4, CD83, ANXA13, RNF19B, SIGLEC1, ESPN, CRIP2, HMGCS1, PPIE, PLA2G3, ZDHHC7, STARD4, TBC1D2, STOX1, TTC14, ZBTB11, KIAA0232, TMEM151A, EMID1, GEM, APOC1, TP53I13, F3, ANO1, VCF1, DPYSL3, GP2, SERTAD3, CCN2, INSIG1, APOE, RABAC1, SBSPON, USP53, NUPR1, CAV1, MACROH2A2, INTS6, DUOXA2, PDPR, IGF2R, RASSF10, PHYHIPL, TXNRD1, ATP1B1, TSPAN5, RIPPLY1, CLIC1, RAMP1, C1orf54, CDC25B, EXOSC7, MUC1, IL1B, IRF1, AKAP13, CYP51A1, SPP2, CYP1A1, DHCR7, LRRC8B, DOCK4, CAV2, CEMIP2, UPK3B, SQLE, CPB2, VPS13D, NSUN5, MFGE8, STOM, KIAA1671, DCTPP1, ATXN7, MAFG, LRRN1, PALMD, SLC6A8, WDFY3, DST, TP53I3, IL1A, HIPK3, TNFSF10, FKBP5, KLHL25, ZCCHC2, ERGIC3, EPHB4, LRP4, WNT7A, ATRAID, MATN2, PPARGC1A, ULK1, USE1, BCAM, HTR2B, KLHL2, CPQ, TRAM1L1, BOC, PRKG2, HK2, SAMD11, SCEL, IGF2, DEAF1, KLK4, CCN5, TMSB10, HTR4, PRPF40B, RPL18A
